Paper: PMC8845288
Source: Rummagene, which extracts columns of genes from supplementary tables. Genes are given as human symbols even where the study used another organism, and not in the table's order.

Column: 13075_2022_Article_2736.nxml--Primer
Caption: USA on a LightCycler96® (Roche). The following primers are used as shown in Table **2**  Primer sequences used in the studyALPLRUNX2OCNACANLPLPPARγTHY1CD34CD73CD271CD54CD2918S
Genes (11): ACAN ALPL BGLAP CD34 ICAM1 ITGB1 LPL NGFR NT5E RUNX2 THY1
